Paper: PMC11772804
Source: Rummagene, which extracts columns of genes from supplementary tables. Genes are given as human symbols even where the study used another organism, and not in the table's order.

Column: 44319_2024_319_MOESM7_ESM.xlsx-RNAi_Modifier_Screen_-_overview-Human_orthologues
Genes (14): CDHR1, CLSTN2, CNTNAP2, FAT3, HSPG2, ITGA4, ITGB1, L1CAM, LAMA5, LAMB2, LAMC1, NEGR1, NID1, PCDH15
